Gene lists read by software from the paper's tables and supplementary files (Rummagene). Names were converted to human gene symbols, whatever the organism studied; row order is not kept.

Genes (8): C12orf57, C2, C3, C4A, C5, C6, C7, C9
Column: v1.xml-Table_2-Atom

Paper: PMC3268128
